Paper: PMC5027497
Gene lists read by software from the paper's tables and supplementary files (Rummagene). Names were converted to human gene symbols, whatever the organism studied; row order is not kept.

Column: supp_gkw546_nar-03713-met-k-2015-File004.xlsx-Sheet1-Unnamed_4
Caption: SUPPLEMENTARY DATA
Genes (21): PAX3, NTRK3, GRM7, HSP90AA1, ITK, RUNX1T1, CHFR, CARD11, PTGS2, MYC, CBFA2T3, ZAP70, CDKN2A, RET, WRN, DNM2, RUNX1, HSP90AB1, RASGRF1, NKX2-1, PIK3R1

Column: supp_gkw546_nar-03713-met-k-2015-File003.xlsx-Sheet1-Unnamed_3
Caption: SUPPLEMENTARY DATA
Genes (36): ABL1, THRAP3, PRKN, POU5F1, NTRK3, OLIG2, CREBBP, HLF, PRDM16, IKZF1, RUNX1T1, BCL11B, MGMT, PIK3R1, IRF4, NOTCH1, CCND2, PICALM, TET1, COL1A2, PDGFRA, EGFR, CDH2, HAND1, PAX5, POU3F1, PCDH10, THBS1, ZNF521, ALX4, CDH4, EBF1, CARD11, PAX3, CDK6, TAL1

Column: supp_gkw546_nar-03713-met-k-2015-File005.xlsx-Sheet1-Unnamed_4
Caption: SUPPLEMENTARY DATA
Genes (26): NTRK1, FLT4, APC, RASGRF2, HSP90AA1, CDKN2A, ZAP70, RUNX1T1, GAS7, PCDH10, GNAS, PDGFB, THBS2, CARD11, PRIMA1, PRDM16, TIMP2, COL2A1, FLNC, MLF1, COL1A1, EFNA5, GRIN2A, HAND1, KISS1, SEPTIN9
